Paper: PMC12111238
Gene lists read by software from the paper's tables and supplementary files (Rummagene). Names were converted to human gene symbols, whatever the organism studied; row order is not kept.

Column: ijms-26-04663.nxml-Table_4-Channel
Genes (5): ASIC3, PIEZO2, PIRT, TRPA1, TRPV4
